Paper: PMC4015777
Source: Rummagene, which extracts columns of genes from supplementary tables. Genes are given as human symbols even where the study used another organism, and not in the table's order.

Column: 1755-8794-6-42.nxml--Gene
Caption: differed by at least 5-fold between these two groups (representative subset presented in Table **3**)  Uniquely dysregulated genes in squamous cell carcinoma versus normal urotheliumKRT6BS100A7KRT16PI3DSG3SERPINB4CNFNKLK10SERPINB3FGFBP1MMP1DSG1KRT5DSC3S100A8LY6DCA2MMP10PTHLHSCELCALB1PTPRZ1LAMC2KIF14JUPSCUBE2HPGDHMGCS2CYP4B1TGFBR3UPK3AAOC3FBLN1FOXA1PPARGGATA3CCL15TSPAN8ADRA2APDGFDKRT20CYP1A1CYP1B1UGT1A10UGT1A7
Genes (45): ADRA2A, AOC3, CA2, CALB1, CCL15, CNFN, CYP1A1, CYP1B1, CYP4B1, DSC3, DSG1, DSG3, FBLN1, FGFBP1, FOXA1, GATA3, HMGCS2, HPGD, JUP, KIF14, KLK10, KRT16, KRT20, KRT5, KRT6B, LAMC2, LY6D, MMP1, MMP10, PDGFD, PI3, PPARG, PTHLH, PTPRZ1, S100A7, S100A8, SCEL, SCUBE2, SERPINB3, SERPINB4, TGFBR3, TSPAN8, UGT1A10, UGT1A7, UPK3A
